Paper: PMC9390884 (part 2 of 2)
Source: Rummagene, which extracts columns of genes from supplementary tables. Genes are given as human symbols even where the study used another organism, and not in the table's order.

Column: Table_3.XLSX-Sheet1-Unnamed_4
Caption: Click here for additional data file
Genes (819): AAGAB, ABCA4, ABCC6, ABCG1, ABCG4, ACAD9, ACOT12, ACR, ACSM3, ACSS3, ACTN1, ACTRT2, ACVR2A, ADAM12, ADAMTS17, ADAMTS3, ADAMTS7, ADCY1, ADCY10, ADCYAP1R1, ADGRG3, ADGRG4, ADGRG6, ADRA2B, AFAP1L1, AFG1L, AGAP1, AGBL4, AGFG1, AGRN, AK5, ALDH5A1, ALDH8A1, ALOX5, ALS2, ANGPT4, ANK2, ANK3, ANKRD29, ANKRD34C, ANKS1B, ANO1, ANO2, AP1G1, APOB, APRT, AQP4, AQP8, ARC, ARF5, ARHGAP32, ARHGEF10L, ARHGEF37, ARMC3, ARPC1B, ASB6, ASIC1, ASTN1, ATN1, ATP1A3, ATP5PF, ATP6V0C, ATP7B, ATP8B1, ATP9B, AUH, AVL9, AVPR1A, AVPR1B, AXIN1, B3GNT5, B4GALNT3, BACE1, BACH2, BAHCC1, BCL2A1, BCL7A, BCLAF1, BCO2, BCR, BDNF, BHLHE23, BIRC7, BLTP1, BLTP3A, BLTP3B, BMP2, BOK, BOLL, BPIFB2, BRICD5, BRINP1, BRIX1, BRSK2, C18orf63, C3AR1, C5, CABP1, CACNG1, CAD, CADM3, CADPS, CAMK2D, CAMKK1, CAPN9, CARMIL3, CASK, CASKIN1, CASZ1, CBS, CCAR1, CCDC17, CCDC40, CCDC80, CCDC81, CCDC88C, CCL20, CCN5, CCND3, CCNT2, CCR2, CCR4, CCSAP, CD109, CD47, CD5, CD72, CD80, CDC14A, CDC42EP2, CDHR1, CDHR3, CDK15, CDYL2, CEL, CELF4, CENATAC, CEP128, CEP89, CFAP206, CFAP69, CFTR, CHAT, CHCHD1, CHD7, CHKA, CHRNA9, CLIP2, CLK4, CLSTN2, CLTRN, CLVS1, CMC2, CMTR1, CNKSR2, CNR1, CNTLN, CNTNAP5, COASY, COL14A1, COL16A1, COL28A1, COL6A3, COX14, CPE, CRISPLD2, CRKL, CROCC, CRYAA, CSF2, CSTF2, CTC1, CUL2, CUZD1, CXCL14, DACT2, DBH, DCHS1, DDB1, DDX43, DET1, DGKE, DGKI, DGKK, DHCR24, DHRS9, DHX57, DHX8, DIAPH1, DIP2B, DIP2C, DLG1, DMRT1, DNAAF19, DNAAF2, DNAH9, DNAJA3, DNAJC22, DOCK2, DOCK3, DRD2, DTNB, DTWD2, DUSP7, DUSP8, DYNC2H1, DYNLT2, DZANK1, E2F8, EEIG1, EFCAB11, EGF, ELAPOR2, EMC1, EMID1, EMX2, ENPP2, ENPP3, EPS8L2, ERBIN, ERC1, ESCO2, EVA1C, EXOC3L4, EXOSC1, EYS, F8, FA2H, FADD, FADS2, FAF1, FAM184A, FAM199X, FAM53B, FAM76B, FANCB, FAT3, FAT4, FAXC, FBN2, FBN3, FCGBP, FGD5, FGF13, FGF9, FNBP1, FNBP4, FOLH1, FOXC2, FRMPD3, FSIP1, FZD5, GABRA5, GABRP, GALNT16, GBE1, GBF1, GCC1, GCHFR, GDAP1L1, GDPD4, GFM1, GFRA1, GHRL, GIMAP1, GIMAP8, GIMD1, GINS3, GJA10, GJA3, GJD2, GLDN, GLE1, GLIPR1L2, GOLGA1, GOLT1A, GPER1, GPM6A, GPR17, GRB7, GREM2, GRIP1, GRM3, GRM7, GTF2A1, GUCA1C, GXYLT1, GZF1, GZMK, HACD3, HAVCR1, HDHD5, HECTD4, HEG1, HELQ, HEPH, HES6, HKDC1, HMCN1, HMGCLL1, HMOX1, HNF4A, HOXA11, HOXA2, HOXA7, HSBP1L1, HSD17B1, HSD17B2, HYDIN, ICOSLG, IGLL1, IGSF6, IL12B, IL21, IL4I1, INHA, INO80D, INTS3, IPO7, IQGAP2, IRF4, ITGA4, ITGB2, ITGBL1, ITPR1, ITPRIP, JAG1, JAG2, JAKMIP2, KBTBD3, KCNC1, KCNE1, KCNG1, KCNG4, KCNH7, KCNJ1, KCNJ15, KCNJ16, KCTD4, KCTD8, KIAA1217, KIDINS220, KIF14, KIF1B, KIF21B, KIF25, KIF3A, KIF9, KIZ, KLHDC8A, KLHL17, KLHL22, KRT23, KSR1, LAMA1, LAMC2, LANCL1, LAPTM4A, LCN15, LDLRAD1, LEPROT, LGI3, LGR5, LIN28B, LIN7A, LIX1, LMF1, LPAR5, LPCAT2, LPP, LRBA, LRFN5, LRIT1, LRIT3, LRP2, LRPPRC, LRRC8B, LRRTM4, LSM11, LSM8, LTBP1, LUZP2, LYST, LZTFL1, MACC1, MAL, MAN1C1, MAP1LC3B, MAP1LC3C, MAP3K9, MAP4K3, MAP7D2, MASP2, MATN1, MBOAT1, MC5R, MCL1, MCMDC2, MDN1, MED12L, MEF2A, MEGF10, MEIKIN, METTL25, MFAP2, MGA, MGAT5B, MICU1, MIEF1, MKNK2, MKX, MLLT10, MLLT3, MLPH, MME, MMP9, MMUT, MOCS1, MOSPD2, MPDZ, MPHOSPH8, MPST, MRPL15, MRPL20, MSANTD4, MSH6, MTCL2, MTHFD1L, MTMR4, MTMR8, MTOR, MTSS2, MXD1, MYO10, MYO15B, MYO3B, MYOZ3, MYT1L, N4BP2L1, NAA16, NAPRT, NASP, NAT10, NCAPH2, NCF2, NCOA6, NECAB3, NETO1, NEUROD1, NFAM1, NFASC, NFX1, NIPAL4, NIPSNAP3A, NLN, NME4, NME8, NMUR2, NOL4, NPLOC4, NPSR1, NPY1R, NPY4R, NPY5R, NQO1, NR0B2, NR3C1, NRAS, NRXN3, NSD1, NSD2, NSMCE1, NSMF, NT5C2, NTF3, NTHL1, NTNG1, NUF2, NUFIP1, NUMB, NVL, OARD1, OBI1, OGDHL, OLFM4, OR10A7, OTOL1, OXTR, PAK4, PAK6, PANX1, PANX3, PAPPA, PAQR7, PARP12, PARP4, PATJ, PCDH10, PCDH15, PCDH17, PCDHAC2, PCYOX1L, PCYT1B, PDC, PDCL2, PDE1A, PDGFRB, PDHA1, PDILT, PDLIM5, PDS5B, PGPEP1, PGR, PIEZO1, PKN2, PKP4, PLA2G10, PLBD2, PLEKHF1, PLEKHH1, PLLP, PMP2, POGLUT1, POU2AF1, PPFIBP1, PPIP5K1, PPP1R16B, PPP2R2C, PRAM1, PRDM15, PRDM6, PRKAR1B, PRKAR2B, PRKCA, PRKRIP1, PROKR2, PROM1, PROSER2, PRPF8, PRPH2, PRPS2, PRPSAP1, PRSS55, PRTFDC1, PSME3IP1, PTAFR, PTCH2, PTGFR, PTPMT1, PTPN13, PTPN4, PTPRM, PTPRR, PTPRS, PTRH2, PUM1, RAB1A, RAB21, RAB38, RAB8A, RAD21L1, RALB, RANBP10, RAP1A, RAP1GAP, RASA4, RASAL3, RASL10A, RASSF9, RAX2, RBFOX2, RBKS, RBL1, RBM15B, RBM38, RCN1, RELL1, RELT, RET, RFLNA, RGS17, RGS3, RGS9, RGSL1, RIC3, RIMBP2, RIMS2, RIPK3, RIT2, RMDN2, RNASEH2B, RNF128, RNF17, RNF220, ROPN1L, RPL31, RPS6KA5, RRBP1, RRP15, RSPH10B, RSPH14, RSPO3, RUNX1, RXRA, RYBP, SAG, SALL4, SAMD4A, SAXO1, SBNO2, SCG2, SCLT1, SCN2A, SCN4A, SCN8A, SCUBE2, SCX, SDC1, SDHAF4, SDR42E2, SEC22C, SELENOO, SELENOP, SEMA5A, SERINC4, SERPINA1, SERPINA10, SGCD, SGSH, SGSM3, SH2B2, SH3GL3, SH3KBP1, SH3RF2, SHH, SHOX, SIK3, SIPA1L2, SKOR2, SLAMF1, SLC12A1, SLC16A12, SLC16A3, SLC19A2, SLC22A3, SLC24A4, SLC26A9, SLC30A10, SLC31A2, SLC32A1, SLC35B4, SLC35D3, SLC35F4, SLC37A3, SLC39A5, SLC41A1, SLC45A3, SLC46A2, SLC5A12, SLC5A8, SLC6A1, SLC6A9, SLC7A9, SLC9A3, SLC9A5, SLC9A7, SLCO1C1, SLCO4A1, SLITRK6, SMC1B, SMC6, SMPDL3B, SNAP91, SNTN, SNX18, SNX19, SNX25, SNX27, SOBP, SON, SORBS1, SPAG1, SPATA17, SPINK7, SPOCK1, SPRY3, SPTSSA, SRGAP3, SRSF11, SRSF4, SSH1, ST3GAL3, ST6GALNAC3, STAC, STK39, STMN3, STT3B, STXBP3, SUCLG1, SURF4, SV2B, SVOPL, SYBU, SYNE2, SYNJ1, SYNJ2, TACR3, TAFA1, TALDO1, TAT, TATDN1, TBC1D1, TBC1D32, TBC1D9, TBCE, TBX15, TBX19, TBX22, TBX6, TCF20, TCF4, TCP11, TDP2, TEC, TEKT5, TENT2, TERT, TET2, TF, TFEC, THOC1, THPO, THSD1, THSD4, THSD7A, TJAP1, TMEFF2, TMEM132D, TMEM14C, TMEM220, TMEM234, TMEM39A, TMEM45B, TMEM50B, TMEM52B, TMEM63B, TMPRSS2, TMPRSS4, TMPRSS7, TNFRSF14, TNFRSF18, TNFRSF25, TNFSF10, TNNI3K, TNRC18, TNRC6B, TPM3, TRAF5, TRAIP, TRAPPC12, TRIB2, TRIM13, TRIM3, TRMT9B, TRPA1, TRPM3, TSHZ1, TSPOAP1, TTC28, TTC39A, TTF1, TTI1, TTI2, TTR, TXNRD1, UBAP2, UCP3, UNC79, UNC80, UQCRC2, URB1, USH2A, USP34, USP49, UTS2R, VPS33B, VRTN, VSIG1, VWA3A, VWDE, WNT3A, WNT8B, XCR1, XKR7, XPC, XPO5, XRCC4, YEATS4, ZAR1L, ZBTB24, ZBTB5, ZBTB6, ZC3H18, ZFAND5, ZFHX3, ZIC1, ZMYM2, ZMYND12, ZNF236, ZNF276, ZNF365, ZNF385B, ZNF423, ZNF518B, ZNF536, ZNF800, ZNF804B, ZNF839, ZNFX1

Column: Table_2.XLSX-Sheet1-Unnamed_4
Caption: Click here for additional data file
Genes (875): AAGAB, ABCC4, ABCF2, ABCG1, ABI3, ABL2, ABLIM1, ABLIM2, ABLIM3, ACACB, ACAN, ACAP2, ACHE, ACSF3, ACSL6, ACSM5, ACSS2, ACVR1C, ACVR2A, ADAM20, ADAMTS17, ADAMTS18, ADAMTS20, ADAMTS3, ADAT2, ADCY8, ADGRB3, ADGRD1, ADGRL4, ADORA3, ADRA1D, AGBL1, AGBL4, AGMO, AGRP, AGTR1, AGTR2, AHSG, AIFM3, AKT3, ALB, ALDH3B1, ALKAL2, ALLC, ALS2, ALX1, AMN1, AMPD1, AMT, ANGPT4, ANGPTL3, ANKRD13C, ANKRD34C, ANO1, ANO10, ANXA11, AP2B1, APCDD1, APOA2, ARC, ARF5, ARHGAP28, ARHGAP32, ARL4C, ARMC3, ASB13, ASB14, ASIC1, ASPN, ATG16L1, ATN1, ATOH7, ATP6V0A4, ATP8A2, ATRNL1, AVP, B3GNT5, B4GALT1, BAIAP2L2, BANK1, BCAP31, BCAR3, BCL10, BHLHE22, BHLHE23, BIRC7, BMP10, BRD1, C1QTNF8, C2CD2, C2CD3, C4BPA, CACFD1, CACNG2, CALB1, CALML3, CALN1, CALR3, CAMKK1, CAPN13, CAPN7, CAPN8, CAPN9, CASK, CASS4, CAVIN4, CBX7, CCAR1, CCDC3, CCDC40, CCDC73, CCDC81, CCKAR, CCKBR, CCM2L, CCN2, CCND3, CCNI2, CD109, CD226, CD44, CDC42BPA, CDH18, CDH23, CDH3, CDHR1, CDHR2, CELF4, CENPN, CEP250, CFAP263, CFAP57, CFAP58, CFAP77, CFI, CHD2, CHGA, CHRNA7, CIB3, CLDN10, CLDN11, CLIP1, CLPS, CLTA, CNDP1, CNGA2, CNNM1, CNR2, CNTLN, CNTNAP5, CNTRL, COCH, COL11A1, COL25A1, COL26A1, COL9A1, COL9A2, COLQ, COX18, CPNE4, CPS1, CRB1, CRB2, CRYBB3, CSDC2, CSF2, CSGALNACT1, CSRNP3, CTH, CTIF, CTNNA1, CTSO, CUL4B, CYFIP2, CYP26C1, CYP27C1, CYP2D6, CYSLTR1, DAPK2, DAW1, DDIT3, DDX43, DDX49, DDX50, DDX60, DENND6A, DEUP1, DGKH, DHRS9, DISP3, DLAT, DLG1, DLK2, DLX5, DMBX1, DMP1, DMRT1, DMRT3, DNAH1, DNAH10, DNAH17, DNAI3, DNAI4, DNAJB6, DNAJB8, DNAJC5B, DOCK3, DOCK5, DOCK8, DOK3, DOLPP1, DOP1A, DPAGT1, DPF2, DRC11, DRD1, DRD2, DROSHA, DSEL, DSG4, DTNA, DTNB, DUSP5, DYNC2H1, DYNLT2, DZANK1, ECHDC1, ECHDC2, EFCAB11, EFCAB5, EFHB, EHBP1, EIF2AK4, ELAPOR2, ELK4, ELL2, EML5, ENC1, EPHA6, EPHX4, ERCC6L2, ESCO2, ESYT3, ETAA1, ETV5, EVA1C, EVC, EXOC5, F13B, F8, FABP2, FABP6, FAM107A, FAM161A, FAM167A, FAM184A, FAM199X, FAM219A, FAM78B, FAM81A, FASTKD3, FAT4, FAXDC2, FBLN1, FBLN7, FBN2, FBP1, FBXL12, FBXL18, FBXO32, FBXO42, FCAMR, FER1L6, FETUB, FEV, FGA, FGB, FGF10, FGF12, FGF3, FGF5, FGG, FLT4, FMNL2, FNIP1, FOXL2, FREM1, FRMD5, FSTL4, FZD3, GAA, GABRA2, GABRD, GAL3ST2, GALNT16, GALNT2, GAP43, GATM, GBX1, GC, GCG, GCLC, GCN1, GCNT4, GDF9, GDNF, GEMIN4, GFI1B, GHITM, GHRH, GHSR, GLG1, GLIS1, GLRX, GLYR1, GMIP, GNA12, GNAZ, GNB1, GPLD1, GPR142, GPR143, GPR15, GPR160, GPR55, GPR65, GRIA4, GRID1, GRIK1, GRM7, GSC, HACD3, HACD4, HAVCR1, HCN4, HECW2, HEG1, HELQ, HERC2, HERC4, HGFAC, HNF4A, HNRNPK, HOXA11, HOXA3, HOXA5, HOXA9, HOXB1, HPCA, HPGD, HPS1, HPX, HSF4, HSPA14, HTR1F, HTR5A, HYDIN, ICMT, ID2, IFI6, IFIH1, IFT140, IGF2, IGFN1, IGSF6, IGSF9B, IL13RA1, IL1B, IL4I1, IL6, IL7R, IL9, ING2, INPP4B, INPPL1, INTS11, INTS6, IQCK, IQSEC1, IRF5, IRF9, ITGA4, ITGB2, ITGB3BP, ITGB4, ITGB6, ITIH6, JAG1, JAKMIP2, JAKMIP3, KANSL3, KAT6A, KAT6B, KBTBD12, KBTBD3, KCNA1, KCNE2, KCNG4, KCNH7, KCNIP2, KCTD16, KHSRP, KIAA0319, KIAA0825, KIAA1217, KIAA1549, KIAA1549L, KL, KLF4, KLHDC7A, KLHL4, KMT2A, KPNA4, KRT23, KRT5, KRT80, KRTAP10-4, KY, LAMC3, LAMP3, LANCL1, LCAT, LCT, LGALS3, LGALS8, LGI1, LGI3, LLPH, LMOD3, LPIN1, LRATD1, LRBA, LRCH1, LRFN5, LRIF1, LRIG1, LRIT1, LRP1B, LRRC3B, LRRC72, LRRFIP1, LRRIQ4, LRRN1, LRRTM3, LSM14A, LTBP1, LTBP2, LUZP2, LZTS3, MAB21L2, MAGI2, MAK, MAL, MAOB, MAP2K6, MAP3K9, MAP7, MAPK10, MAPK12, MAPK14, MARF1, MATN4, MBOAT1, MC4R, MCMDC2, MCTP1, MCUB, MEAK7, MEGF11, METTL5, METTL8, METTL9, MGA, MGAM, MGP, MICU1, MLH1, MLLT11, MMP10, MPP3, MREG, MRPS27, MRRF, MSANTD1, MSI1, MSRB1, MTCH1, MTM1, MTSS2, MTTP, MUC2, MYL1, MYLK4, MYO19, MYO1D, MYO3B, MYO6, MYT1L, NACAD, NAF1, NALCN, NARS2, NCF2, NCOA1, NCOA5, NCOA6, NCOR1, NCSTN, NDST3, NDUFB2, NDUFS1, NEK5, NEUROG1, NF2, NFYA, NGB, NHLH2, NHLRC3, NIF3L1, NIN, NINJ2, NIPSNAP3A, NKAIN2, NLGN1, NMBR, NMUR2, NOC4L, NOL6, NOX5, NPR3, NPVF, NR1H4, NRG2, NRXN3, NTM, NTMT2, NUDT6, NUFIP1, OBI1, OBSL1, OCRL, ODF1, OPN1LW, OSBPL6, OTOF, OTOG, OTX2, P2RY2, P3H2, PABPC1, PABPC4, PAPLN, PAQR5, PARP6, PATJ, PAX2, PCCA, PCDH15, PCDH8, PCNX4, PCSK5, PDCD2, PDCL2, PDE7A, PDZD2, PDZK1, PER2, PER3, PEX16, PEX5L, PFN3, PIGA, PIGR, PIK3AP1, PIK3C3, PLAT, PLCB2, PLCG1, PLD5, PLEKHA6, PLEKHG1, PLEKHH1, PLIN1, PLIN3, PLXNA4, PML, PNPLA7, PNPT1, POLR3G, POM121, PPARG, PPEF2, PPFIA1, PPL, PRKCB, PRKRIP1, PRPF19, PRPSAP1, PRR15, PRR5, PRR9, PSPH, PTPN5, PTPRS, PTPRU, PUS7L, PVALB, RAB21, RAB33A, RAB36, RABGAP1, RAG2, RALGAPA1, RASSF9, RBM15B, RCVRN, RELCH, RFX3, RFX8, RGL1, RGS17, RGS9, RHOG, RIC8A, RIMBP2, RIPK2, RIPOR2, RNASEH2B, RNF157, RNF216, RNF44, ROM1, RPL31, RPL7, RPRML, RPS12, RPS6KA2, RRH, RTEL1, RUNX1, RUNX2, RXFP1, RXFP2, RXFP3, RXRA, RYR3, SACK1D, SAMSN1, SCAMP5, SCAPER, SCFD2, SCG2, SCML2, SCN1A, SCNN1G, SCTR, SCUBE2, SCYL3, SEC22C, SELE, SERINC4, SERPINB10, SERPINB2, SEZ6L, SFN, SFRP4, SGCD, SGF29, SGSM3, SH3BP1, SHC2, SHC4, SHOX, SIM1, SIX6, SLA, SLAIN1, SLC10A4, SLC12A1, SLC12A4, SLC12A5, SLC13A5, SLC16A4, SLC17A8, SLC17A9, SLC18A2, SLC18B1, SLC23A1, SLC23A3, SLC24A3, SLC26A3, SLC26A7, SLC27A6, SLC28A2, SLC31A2, SLC33A1, SLC35B2, SLC36A4, SLC37A3, SLC39A12, SLC39A8, SLC3A1, SLC5A1, SLC5A8, SLC5A9, SLC6A1, SLC6A15, SLC6A19, SLC6A20, SLC7A11, SLC9A3, SLCO1A2, SLCO5A1, SMAD5, SMC6, SMOC1, SMPD4, SNAP25, SNAPC4, SNTG2, SNX18, SNX8, SORCS1, SOX14, SPAG16, SPAG4, SPAG9, SPATA17, SPCS1, SPECC1L, SPIRE1, SPOCK1, SPOCK3, SPRY4, SPTSSB, SRF, SRM, SSBP3, SST, SSX2IP, ST8SIA5, STAG2, STARD3NL, STAT1, STEAP1, STK24, STMN3, STOML3, STRA8, SUSD2, SVOPL, SWAP70, SYNE1, SYNE3, SYNJ2BP, TAAR5, TACR2, TAPBPL, TARP, TATDN1, TBC1D8, TBCK, TBX19, TBX22, TBX4, TBX6, TBXAS1, TCF25, TECTB, TEF, TENM1, TENT5C, TERB1, TET3, TF, TFB1M, TFEC, THRB, THRSP, TIAM2, TIMM10, TIPRL, TJAP1, TM4SF4, TMC1, TMEM14A, TMEM151B, TMEM242, TMEM255B, TMEM9, TMPRSS6, TNC, TNFRSF18, TNFSF15, TNMD, TNN, TNNC2, TNRC6B, TOGARAM2, TOX3, TPBG, TPD52L1, TRANK1, TRARG1, TRH, TRIM25, TRIM3, TRIM36, TRMT61A, TRMU, TRPA1, TRPC7, TRPM3, TRPM8, TSSK6, TTC7B, TTI1, TTN, TTR, UAP1L1, UBAC2, UCKL1, UGT1A6, UIMC1, UNC13A, UNC45A, UNC45B, USF3, USH2A, USP16, USP35, USP36, USP45, UST, UTP23, UTP25, VANGL2, VBP1, VCPIP1, VDR, VEGFD, VSTM2A, VTCN1, WDR31, WDR83, WFIKKN1, WIPF3, WNT8A, XCR1, XKR8, XPO6, XRN1, YAE1, YTHDC1, ZBTB38, ZBTB46, ZBTB6, ZBTB7A, ZC3H12D, ZDHHC5, ZFHX4, ZFPM1, ZHX3, ZIC2, ZMYM2, ZMYND12, ZNF385D, ZNF511, ZNF618, ZNF76, ZNF805, ZNF839, ZP3, ZSWIM8, ZZEF1

Column: Table_6.XLSX-Sheet1-Unnamed_4
Caption: Click here for additional data file
Genes (553): ABCA4, ABCC6, ABCG4, ACAD9, ACOT12, ACR, ACSM3, ACSS3, ACTRT2, ADAMTS7, ADCY1, ADCY10, ADCYAP1R1, ADGRG3, ADGRG4, ADGRG6, AFG1L, AGAP1, AK5, ALDH5A1, ALDH8A1, ALOX5, ANK2, ANK3, ANKRD29, AP1G1, APOB, APRT, AQP4, AQP8, ARHGEF10L, ARPC1B, ASB6, ASTN1, ATP1A3, ATP5PF, ATP7B, ATP8B1, ATP9B, AUH, AVL9, AVPR1A, AVPR1B, B4GALNT3, BACE1, BAHCC1, BCL2A1, BCL7A, BCLAF1, BCO2, BDNF, BLTP3A, BLTP3B, BOLL, BPIFB2, BRICD5, BRINP1, BRIX1, BRSK2, C18orf63, C3AR1, C5, CABP1, CACNG1, CAD, CADM3, CAMK2D, CARMIL3, CASKIN1, CASZ1, CBS, CCDC17, CCDC80, CCDC88C, CCL20, CCN5, CCNT2, CCR2, CCR4, CCSAP, CD47, CD5, CD72, CD80, CDC14A, CDC42EP2, CDHR3, CDK15, CDYL2, CEL, CEP128, CEP89, CFAP69, CFTR, CHCHD1, CHD7, CHKA, CHRNA9, CLK4, CLSTN2, CLTRN, CLVS1, CMC2, CMTR1, COASY, COL14A1, COL16A1, COL28A1, COL6A3, COX14, CPE, CRISPLD2, CRKL, CROCC, CRYAA, CSTF2, CTC1, CUL2, CUZD1, CXCL14, DACT2, DBH, DCHS1, DDB1, DET1, DGKE, DGKI, DGKK, DHX57, DHX8, DIP2B, DNAAF19, DNAAF2, DNAH9, DNAJA3, DNAJC22, DOCK2, DTWD2, DUSP8, E2F8, EEIG1, EGF, EMC1, EMID1, EMX2, ENPP2, ENPP3, EPS8L2, ERC1, EXOC3L4, EXOSC1, EYS, FA2H, FADD, FADS2, FAF1, FAM53B, FAM76B, FANCB, FAXC, FBN3, FGF13, FGF9, FNBP4, FOLH1, FOXC2, FRMPD3, FSIP1, FZD5, GABRA5, GABRP, GBE1, GBF1, GCC1, GCHFR, GDAP1L1, GDPD4, GFM1, GFRA1, GHRL, GIMAP1, GIMD1, GJA10, GJA3, GJD2, GLDN, GLE1, GLIPR1L2, GOLGA1, GPER1, GPM6A, GPR17, GRB7, GRIP1, GRM3, GTF2A1, GUCA1C, GXYLT1, GZF1, GZMK, HECTD4, HEPH, HES6, HKDC1, HMCN1, HMGCLL1, HOXA2, HOXA7, HSBP1L1, HSD17B1, HSD17B2, ICOSLG, IL12B, IL21, INHA, INO80D, IPO7, IQGAP2, IRF4, ITGBL1, ITPR1, KCNC1, KCNE1, KCNG1, KCNJ1, KCNJ15, KCNJ16, KCTD4, KCTD8, KIDINS220, KIF14, KIF21B, KIF25, KIF3A, KIF9, KIZ, KLHDC8A, KLHL17, KLHL22, KSR1, LAMC2, LAPTM4A, LCN15, LDLRAD1, LEPROT, LGR5, LIN28B, LIN7A, LIX1, LMF1, LPAR5, LPCAT2, LPP, LRPPRC, LRRC8B, LRRTM4, LSM11, LSM8, LYST, LZTFL1, MACC1, MAN1C1, MAP1LC3B, MAP1LC3C, MAP4K3, MAP7D2, MASP2, MC5R, MCL1, MDN1, MED12L, MEF2A, MEGF10, MEIKIN, METTL25, MFAP2, MGAT5B, MIEF1, MKNK2, MKX, MLLT10, MLLT3, MMP9, MMUT, MOCS1, MOSPD2, MPDZ, MPST, MRPL20, MSANTD4, MSH6, MTMR4, MTMR8, MTOR, MXD1, MYO10, MYO15B, MYOZ3, N4BP2L1, NAA16, NAPRT, NASP, NAT10, NCAPH2, NECAB3, NETO1, NEUROD1, NFAM1, NFASC, NFX1, NIPAL4, NME4, NME8, NOL4, NPLOC4, NPSR1, NPY1R, NPY4R, NQO1, NR3C1, NSD1, NSD2, NSMCE1, NTF3, NTNG1, NUF2, NUMB, OARD1, OGDHL, OLFM4, OR10A7, OXTR, PAK4, PAK6, PANX1, PANX3, PAPPA, PAQR7, PARP4, PCDH10, PCDH17, PCDHAC2, PCYOX1L, PCYT1B, PDC, PDE1A, PDGFRB, PDILT, PDLIM5, PDS5B, PGR, PIEZO1, PKN2, PKP4, PLBD2, PLEKHF1, PLLP, POGLUT1, POU2AF1, PPP1R16B, PRAM1, PRDM15, PRDM6, PRKAR1B, PRKAR2B, PROKR2, PROM1, PROSER2, PRPF8, PRPH2, PRPS2, PRSS55, PRTFDC1, PSME3IP1, PTAFR, PTCH2, PTGFR, PTPMT1, PTPN4, PTPRM, PUM1, RAB1A, RAB38, RAB8A, RAD21L1, RALB, RANBP10, RAP1A, RASAL3, RAX2, RBFOX2, RBKS, RBM38, RCN1, RELL1, RELT, RFLNA, RGS3, RGSL1, RIMS2, RIPK3, RIT2, RMDN2, RNF17, RNF220, ROPN1L, RPS6KA5, RRBP1, RRP15, RSPO3, RYBP, SAG, SAMD4A, SAXO1, SBNO2, SCN4A, SCX, SDC1, SDHAF4, SELENOO, SELENOP, SEMA5A, SERPINA1, SERPINA10, SGSH, SH2B2, SH3GL3, SH3RF2, SHH, SIK3, SKOR2, SLAMF1, SLC16A12, SLC16A3, SLC19A2, SLC22A3, SLC26A9, SLC32A1, SLC35B4, SLC35D3, SLC35F4, SLC39A5, SLC41A1, SLC45A3, SLC46A2, SLC5A12, SLC6A9, SLC7A9, SLC9A5, SLC9A7, SLCO4A1, SMC1B, SMPDL3B, SNAP91, SNTN, SNX19, SNX25, SNX27, SOBP, SORBS1, SPAG1, SPRY3, SPTSSA, SRGAP3, SRSF11, SRSF4, SSH1, ST6GALNAC3, STAC, STK39, STT3B, STXBP3, SURF4, SV2B, SYBU, SYNE2, SYNJ1, SYNJ2, TACR3, TAFA1, TALDO1, TAT, TBC1D1, TBC1D32, TBC1D9, TCF20, TCP11, TDP2, TEC, TEKT5, TENT2, TERT, THOC1, THPO, THSD1, THSD4, THSD7A, TMEFF2, TMEM14C, TMEM234, TMEM39A, TMEM45B, TMEM50B, TMEM52B, TMEM63B, TMPRSS4, TMPRSS7, TNFRSF14, TNFRSF25, TNNI3K, TNRC18, TPM3, TRAF5, TRAIP, TRAPPC12, TRIB2, TRIM13, TRMT9B, TSHZ1, TSPOAP1, TTC28, TTF1, TTI2, UBAP2, UCP3, UNC79, UNC80, UQCRC2, URB1, USP34, USP49, VPS33B, VSIG1, VWA3A, WNT3A, XKR7, XPC, XPO5, XRCC4, YEATS4, ZBTB5, ZFAND5, ZFHX3, ZIC1, ZNF236, ZNF276, ZNF365, ZNF385B, ZNF423, ZNF518B, ZNF536, ZNF800, ZNFX1
